Paper: PMC8595562
Gene lists read by software from the paper's tables and supplementary files (Rummagene). Names were converted to human gene symbols, whatever the organism studied; row order is not kept.

Column: v1.xml-Table_1-Gene
Genes (56): SLC16A12 AKR1E2 WDR36 MIP TSR1 RNLS TRPM3 GCNT2 CRYGD CRYBB3 CRYGB VIM COL4A1 FYCO1 LONP1 CRYGC WFS1 CRYAB BFSP1 LEMD2 LIM2 EPHA2 CRYGS SLC7A8 CRYBA2 PITX3 CRYGA CRYBB2 HSF4 GJA3 NCOA6 NHS EYA1 GJA8 WDR87 CRYAA TRNT1 LSS MAF TDRD7 CRYBA4 CHMP4B SIPA1L3 CRYBB1 BFSP2 DNMBP AGK RRAGA PANK4 UNC45B FOXE3 P3H2 MYOC CRYBA1 CYP51A1 IARS2
